Paper: PMC12037391 (part 1 of 2)
Source: Rummagene, which extracts columns of genes from supplementary tables. Genes are given as human symbols even where the study used another organism, and not in the table's order.

Column: DataSheet1.xlsx-Table1-Table_1_Differences_Between_Two_Groups_for_Hub_Genes; DataSheet1.xlsx-Table2-Table_2_Comparison_of_Differences_Between_Two_Groups_After_Random_Grouping_mean_sd; DataSheet1.xlsx-Table3-Table_3_Logistic_Regression_of_All_Hub_Genes; DataSheet1.xlsx-Table4-Table_4_Feature_Importance_Ranking
Genes (15): RAG1, MMP9, CD69, FCGR1A, HK3, GZMA, P2RX1, ADM, ALPL, FASLG, GATM, PLAUR, CBS, AGTRAP, MME

Column: DataSheet1.xlsx-Supplementary_Data1-DOWN
Genes (1501): OCIAD1, ACAT2, DLAT, PSMD6, TSTD1, TPRKB, ARMC2, CTDSPL2, AKAP7, TBC1D10A, MISO1, ZNF814, LUC7L2, NDUFS5, DCLRE1A, TMTC3, MICU2, F2R, KIF2A, GRAMD2B, ZNF347, RPS23, CILK1, GMNN, ZNF676, LMOD1, GZMA, UBL5, ZNF84, PARK7, ACAA2, TAS2R1, ACYP1, NDUFC1, NUCB2, RPL26L1, ZNF25, METAP2, GAR1, GMCL1, KLRF1, ANXA1, ZNF883, MAPKAPK5, RAP1A, CEP41, COA5, SOD1, ATP5MK, CDC37L1, PSMA3, ESCO1, CHST2, INCENP, CDYL, GSTM3, GINS4, PPIL3, NGDN, SFR1, CLCN3, BCL7A, TMEM106C, ZMAT4, NKG7, ZFAND6, CCT2, EFCC1, DCAF17, RFXAP, EFCAB13, AEBP2, SOX13, TXK, USP1, COPS4, WDR12, MMP24, SLC19A2, NELL2, MRPS25, TC2N, TEX11, ZNF540, LSM3, RAD50, DCBLD1, MRPS33, DACT3, ZNF442, RHOH, RPF2, KBTBD6, FAM43A, GSTA4, EPC2, ZXDB, ZNF529, PEX12, FBXO34, PPP4R3B, TAF9, SKAP1, GOLT1A, PLCL2, CCDC90B, SEC11C, MTIF3, MCEE, NUP107, ASTE1, SUB1, CXXC5, WDR89, PARM1, INSIG2, CNKSR3, TSEN15, CDS1, SLC17A9, IL2RB, REXO2, GPR65, SEC23A, FBXO36, ANKEF1, ZNF286A, GOPC, MATK, GLCCI1, USP37, TIMM21, ABI2, WDR45B, INSIG1, BBS2, OAT, COQ6, ABITRAM, RPL36AL, ATG5, CASP3, NALCN, ERLEC1, DZIP3, REEP5, MRPS6, HPS4, RPL6, PUM3, CDC26, MTDH, MTREX, FKBP3, PAK6, RPL9, PHOSPHO2, CCL4L2, RASD1, ZNF766, CCAR1, SMYD3, DHX29, RAD51C, LY75, ZBTB41, DOCK10, E2F5, MMAA, NUF2, EED, ZNF518B, SMIM13, MRPL11, DIP2C, RPS25, ZNF256, PMEPA1, C1orf74, POLR2K, IFT172, ARL6IP6, ABRACL, SNX4, GEMIN2, GLYATL1, MLH1, FBXO4, SNRPD1, YEATS4, ETFRF1, ZDHHC4, TLX2, OSTC, RTKN2, DNAJC19, TSPAN13, PRR5L, STK26, OR8G1, PSMC6, FCGBP, ZNF461, GKAP1, BCDIN3D, TMEM106B, RRAS2, CNOT7, IPO13, BORCS7, OXCT1, DEPDC7, KLRC3, L3MBTL4, UQCRH, RPL10A, ZNF595, GNPDA2, CBX3, DPM1, DIMT1, QPCTL, CCDC59, BNIP3, MRPL48, ARHGAP12, KIAA1191, ID3, TNFRSF21, NLRP2, EIF3M, SUMO1, TMED10, H4C3, GPRASP1, SAG, ZNF439, EIF3E, UBQLN1, FLT4, TMED2, UTP18, NXT1, UBLCP1, LYSET, RNF2, IER3IP1, CDK8, DHX35, ZNF667, TCEAL8, ST6GALNAC6, SAMD15, GJD3, NAP1L5, FCRL3, SLC41A2, CBFB, ZNF721, SYNC, POP5, SQLE, ABHD17B, PTPRM, PJVK, HIGD1A, LYAR, SERPINB12, RLIG1, DPH6, MGAT4A, CLNS1A, CSRNP2, TOP2B, EBNA1BP2, VPS4B, PLEKHA1, ZNHIT3, ANLN, MFAP1, RPL30, SNRK, MSANTD3-TMEFF1, ZZZ3, SPIN2B, PDCD4, WDR75, FCRL6, DEPDC1B, DESI2, EIF4E, LSM1, RGCC, SYTL2, TBPL1, ACVR2B, G3BP2, PLA2G4E, CENPQ, PHLDA1, LPAR5, SARAF, IQCH, OPTN, ALG13, HNRNPA0, CR2, UFSP2, ACBD5, LSM5, UCN2, ZNF709, HTR1E, WASHC3, TMEM126B, NCR3, TOMM5, MRPL33, CYTIP, CGN, CUZD1, PAQR3, SERPINF1, MRPS27, PPIAL4A, NUP54, APC2, UGT2B4, SVIP, PET117, HSPA13, CFAP97, RGS16, TM9SF3, VPS13A, ADD3, RPL39, DEFB136, SPMAP2L, KIFBP, PRIM1, ITM2C, KIFAP3, MRM1, TMIGD2, GOLGA4, ZNF789, KIF20B, NOG, PCDHB16, DMKN, GCOM1, LACTB2, NR3C2, ZNF74, OXSM, UMPS, PLAC8, PDHB, UBE2G1, SPEF1, PFDN6, SPCS1, CDC25A, ZBTB11, ATP5PB, RPL37, FSTL4, DHRS3, LIN54, SLC35F3, MOCS2, FSAF1, GCFC2, ARL5B, RPS10, PLEKHF2, ITGB3BP, COQ10A, ZNF222, HOXA4, PTH1R, SYCE2, MAGEH1, PPP3CC, MACIR, TRIM13, POLR3E, PNPLA4, JHY, YAE1, TMEM242, SMKR1, ENPP4, RNF115, LLGL2, MTMR8, SRP14, ZBED8L, FRZB, TRMT112, CCDC117, LARS2, NMUR1, CCDC91, POLR3GL, ADAMTS10, CSTF2T, METTL25, PRKD3, PTS, PLAAT2, PET100, ZNF799, UQCC4, RBM8A, BFSP1, HIBADH, CDHR3, SLC35A3, TRAF5, NDUFA5, GXYLT2, NCK1, HPRT1, SPEF2, MEX3C, ATG4C, MANF, GTF3A, DENND11, ATF1, RPL26, GSKIP, GTF2F2, HSF5, ZNF77, APOO, PNRC1, P3H2, TIGD7, DPY30, COX6C, CCDC138, RAB39B, SCN3B, TEX10, UBTD2, SDR42E1, CD96, GK5, RPL36A, ICOS, TRIM45, ATM, SPCS2, CIAO2A, GATM, TTC27, KRR1, DYRK3, AHI1, HS3ST3B1, ADGRA3, ABHD15, CCDC82, SH3BGR, LRRN3, RAP2B, PBK, MKRN2, STARD9, CCNB3, DMRT2, ZBTB25, SH3YL1, MMADHC, RCN2, GPAM, ATP5ME, TPP2, ADAMTS6, MCM7, CMPK1, OR4C6, SUCLA2, PERP, UNC119B, RXRG, TKTL1, VGLL3, LEPROTL1, GLRX3, DSCC1, ZNF17, SS18L2, GNA13, HS2ST1, SIDT1, STK39, RBM34, DBI, NCAM1, ZBTB1, TMEM218, UBE2Q2, PLP1, TCF4, RPS29, HDHD2, TLE1, DNAAF2, ZFAND1, C2orf69, C1QBP, NAPEPLD, MRPS18C, ZNF502, DYRK2, ZFYVE21, SERPINE2, HSP90B1, NEDD1, AGGF1, AFAP1L2, UQCRB, INIP, LCLAT1, RPS17, ADGRD1, MZT1, ANKDD1B, DET1, CEP20, RPL21, UQCRFS1, SGO1, PRPF39, ATP8A1, SLC25A32, ZRANB2, UXS1, TVP23B, TXNDC9, ABCE1, FN3KRP, SAV1, DLL3, S1PR1, GNL3, IRAK2, AKR1C3, TRAM1, DPF3, BLOC1S6, CLEC4C, SNRPF, NCBP2, RPS11, PRMT6, SNRPD2, ZNF519, ASIC2, PDK1, KRTAP13-1, PIK3C2G, FBXO43, SELENOK, BTLA, CHUK, CCDC163, PHKA1, NEIL1, SNRPB2, KCTD10, B4GALT4, RPL15, ZNF79, PPA1, SMARCAD1, TGDS, CGGBP1, ZNF548, CDC45, THAP1, FNBP1L, BOD1, MRPS11, NDFIP2, FANCM, NARS1, TCP10L, KLF9, FBXO25, ACAD8, ALG6, C12orf57, MPHOSPH6, NUDCD2, ZNF555, PLIN2, PIGP, MAPK6, PSMA6, RINT1, C18orf32, UCK2, TADA1, LRRC36, PREPL, NBEA, CD69, STK33, MED14, CDKL3, NUBPL, MRPS22, ARMCX5, MAPRE2, KTN1, DNAJB4, ZNF470, OTUD7A, PRELID3B, ISOC1, BPNT2, PEAK1, DCTN6, PARD6B, PIK3C2A, STMP1, YBEY, ADHFE1, TMEM263, LXN, TUBB6, SPIC, OVOL2, PRPF38A, GTPBP8, SMYD4, PHAX, NAA20, HMGN3, CD7, HUS1B, ALG5, VPREB1, ZNF420, ZNF664, RAN, ZNF300, GTPBP4, SH3BGRL, DUSP12, TEX30, TSPOAP1, PRAMEF22, ARAP2, SRP9, RPA3, C1orf21, TMX3, TMEM125, RRP36, PNRC2, SLC7A11, KLHL14, NUP35, DHX36, PAIP2B, PFDN5, ANP32E, PKIA, MORC4, CMSS1, KCNA3, FBXO5, ORC3, ZDHHC2, RNF125, ZNF22, TCF19, FEN1, GPKOW, CD8A, PSAT1, SLC12A2, NDUFA12, NUP153, TDP2, PSMA2, YPEL2, CA13, MYBL1, UQCRQ, C2orf76, SNTG2, PDCD10, KCNN3, CCT6A, TOMM70, RAD21, PPIL1, ADH5, IDNK, GSAP, RYK, RALA, B3GNT2, KCNK10, CEBPG, CRTAM, ATP8A2, UBE2D2, CNTNAP2, RDH14, GNG2, CISD1, RTN4R, BCAS2, VKORC1L1, GOLGA6C, SETMAR, SRSF1, RFX4, SPRY2, SERF1A, CCDC39, AP5M1, RPL5, NMRK1, NUP160, EFCAB7, SEC61G, GPRASP3, COX6A1, DIXDC1, FNDC1, RPS21, RSRC1, USP47, PEX1, PTPRK, CEBPZ, SOX21, TMEM97, GMPS, ACADSB, ATP5PO, OTOP3, UBXN8, SLC4A10, POLR2G, IL17C, RLN1, SMYD2, SMC4, IFFO2, BPIFA3, SMIM26, PTBP2, TMEM243, PLEKHA3, FBXL22, SNRNP27, ARV1, TBCA, IREB2, ANAPC5, G2E3, MT-CO2, TSPYL1, POGLUT1, BCAP29, ATOSA, CDC16, S100B, RAP1B, RPS7, PEX3, NCR1, PINLYP, PCNP, RAD54B, TDP1, SAMD3, PSMD14, BTF3, USO1, EIF4A2, ZNF850, HINT1, ARHGAP20, XBP1, GOT1, ATP5MG, NEDD8, PTPN4, XYLB, SFMBT1, CLEC2D, GTPBP10, LDLRAD4, TMEM258, SPINK2, NGLY1, EEF1E1, BZW2, COPB1, TARS1, SCCPDH, HSPE1, FAIM, RPL23, POLR2B, ABLIM1, UTP3, MBLAC2, PNMA8A, FASTKD5, RPL17, UGDH, RRM2, TMX1, PNLDC1, ZNF354B, VIPR2, ZNF28, RAB29, TMEM230, ARF4, GPN1, ZCRB1, TRIM59, ZNF14, ANO1, ZMYND12, WRN, KIF15, ZNF277, NBDY, NDUFB4, BRME1, CHRDL1, NET1, TSHZ1, ZNF571, RGS11, METAP1, MTX2, SDHAF3, ZNF345, MRFAP1L1, RPL27A, DNAJC27, LAMP5, PCID2, TMEM65, NCKAP1, ZNF283, YPEL1, TMEM64, LEF1, TARP, GPR171, ALKAL2, MORF4L2, OSGEPL1, COPS3, STRAP, CDKN2AIP, PURA, RETREG1, IBTK, MALT1, TIMD4, FTSJ1, CDKN3, NOC3L, KIF4A, DNAJC25, ASIP, ZNF527, RHOBTB3, CIB2, RMDN3, NCAPD3, LRRC1, MANEA, SLAIN1, TRAPPC6B, NOA1, RAP2A, FBXW11, NAP1L4, HADH, ZBTB33, CASTOR1, SLC22A25, NKRF, GPD1L, UFD1, FLI1, KLF12, DPH5, PRKACB, NUP88, APBA2, COBLL1, AUH, UCHL1, SERP1, AP3S1, GCSH, RWDD1, RBBP7, LDLR, HAT1, CCR9, BTBD1, PTGER4, ABHD18, MTERF2, TLK1, SKA1, TUBE1, ZNF830, TIMM9, SIRT4, ANGPTL4, BPNT1, KLF3, RPL29, ZNF23, TMEM18, UNK, HTATSF1, TFB2M, SERINC1, TMEM14B, ANKRD27, ZNF572, MRPL47, ACOT1, GTF2E1, ZNF154, NOP58, PAQR8, ZNF845, ARMC10, ZNF480, DKC1, PLGRKT, RAB6A, EFCAB11, RPL38, ZNF570, CCDC102B, TSGA10, GPR149, ZNF616, CHRNB3, NLK, BTBD8, EBAG9, BAG2, LRP8, AZIN1, MEST, PXDN, ERH, NUDCD1, RNF138, PRKCH, THAP6, MBTD1, ACTL6A, COXFA4, SMN1, EEF1B2, ADAMTS17, SSBP1, KRCC1, DDX1, KLHDC2, SCYL3, ESPL1, GEMIN6, MLLT11, NUDT9, RABL6, AASDHPPT, FAM50B, MRPL40, RFTN1, CCDC102A, WHAMM, HDDC2, STX1A, BEX2, SRSF8, RPL12, MED4, CARTPT, IFT80, MAK16, MTBP, ACKR3, PIGA, ZNF138, TET1, GPR68, LCMT2, STK32A, PARP2, ZSCAN31, NT5C3B, SPIN4, PHC3, BET1, MGAT2, ERRFI1, STEAP1B, NGRN, HCN4, TOX, GPRIN2, UBR1, PACSIN1, BLM, CPA1, INTS13, CKS2, LYRM4, GCLC, DDX47, LDLRAD2, NXT2, ARPP19, DCK, RWDD3, SH3D19, C11orf58, MYO5C, TMEM42, SEC61B, RAG1, CDAN1, NANOG, ECI2, CD3D, CCNB1IP1, CYCS, DUSP2, KCNK1, MIS12, COPB2, BTG3, NDUFAF3, LRRC40, KLHL4, NAE1, CLIC3, LY9, ZNF10, ZNF597, HAUS6, SPAG16, MAP4K5, CLDN12, CDC42SE2, ZNF853, PLG, PHB2, TMEM14C, SH2D1B, ZNF45, MOB4, CNST, CD248, PAPOLG, ZNF613, DOCK11, PTGFRN, TOGARAM1, NANOS3, NFATC3, COMMD8, MED30, TCFL5, RFC4, TWF1, UBE2A, AKR1C1, CRBN, ADAMTS1, FASTKD3, YY1, AGL, RPA2, NEMF, FAM216A, CNOT6, AFG2A, FAM110C, ZNF2, BTAF1, MRPL51, NDUFAB1, XPO7, RPS13, ZNF26, FIP1L1, PPWD1, FBXL4, ABT1, DHX15, ACTA1, TMEM117, IL24, LAMC1, ANKRD28, PDP1, ISCU, UBAC2, MFSD6, TBC1D31, FBXO22, PANK1, DNAJC24, CEP290, WTIP, MSANTD2, LPA, SLC27A5, TRAPPC2B, TRAPPC4, OR10J5, ZNF184, HELQ, PLS1, PTPN14, USP38, ENPP5, COMMD6, ZNF831, ANKRD46, CHEK1, HASPIN, ARL4C, SRSF10, MRPL30, SERP2, MAP3K7, CEP192, FNTA, CAPN5, BNC2, GPM6B, EMC2, IGF1, HSF2, DMAC1, ABCA8, TRAF4, CREBL2, LRBA, NIPA1, ZNF521, ANAPC10, PYHIN1, SARNP, ELOC, BCKDHB, KLRB1, CWC27, KLRC1, ANKRD49, TDG, ZNF543, SLC38A1, SLC2A1, LEKR1, ZNF285, GRM8, UBE2N, RBM17, SLC25A12, RIDA, VAMP7, TPT1, CEP78, EIF3J, SLBP, LIPT1, XCL1, C15orf61, OIP5, PITPNB, KPNA3, RPS27A, TMEM50B, ADA, CD109, ZNF227, RPL7, DNAL1, MEA1, CFAP418, NFYB, MRPL36, TXNL4A, HPGD, TIMM17A, VPS36, TEX35, PIGF, CACYBP, MRPL3, LOC102723564, DYNLL1, HLTF, METTL5, SYNJ2BP-COX16, RASGRP1, DAD1, ID2, NPM1, RPL24, MRPL18, YWHAQ, NRCAM, KRT5, NSA2, ZFP2, ANKAR, ZNF425, SH3GL3, AKTIP, COIL, KRT86, ZBTB8A, SLC35F2, TXNDC16, CEP57, GSTA3, ZNF561, DNTTIP2, CPE, MPC1, ROMO1, NACA, FAM162A, EPHX4, MYO1D, IFT52, CUX2, ZNF582, METTL18, TRIP4, KLRC4, MET, LRRCC1, RSL24D1, CAMTA1, B3GAT2, FGFBP1, JCHAIN, CWC15, SASS6, CCT4, ELOVL4, TXNRD3, PSME4, CDKN2C, SLC4A7, LYRM7, NDUFS4, SLC52A3, ZNF596, IKZF2, MLF1, LNX2, ZDHHC14, TMEM109, CAPRIN2, PPP2R2B, RPL31, SCARA5, NAA50, NDUFAF4, CRYM, DNAH7, FBXO16, SNW1, AREG, RBBP4, CYTH3, MYO3B, ESYT2, NLRP7, DENND2D, ZNF569, CD226, UFL1, ABCB10, CABLES1, OCIAD2, RPA1, RAB23, ZKSCAN7, SMAD3, RPS3, ZCCHC10, SKP1, TSNAX, CD160, TTC21B, HNRNPA1, SOCS4, DUSP14, TOMM20, RPL23A, DMGDH, PLXDC1, TSNARE1, FBXW8, CROCC, DIPK1A, CPOX, RPL41, MRPS31, KLRK1, PDCD2L, TUBD1, MORF4L1, PEDS1, SAR1B, OCLN, CDHR1, RPS6KA6, ZNF880, SPIN1, COX16, ZNF302, KLHL20, NAP1L1, SELENOT, UBP1, DHRS11, SH2D1A, RPL35A, MELK, PPID, CNOT6L, GZMB, DNAJB1, MATR3, COL13A1, VEGFB, MAGOH, SPDL1, RPS27L, RPL22L1, UBA2, YRDC, SHISAL2A, PPP1R9A, ZNF567, COPS2, HMGB3, ZNF485, STRBP, GPR18, TFAP2E, PCGF6, GTF2H5, KLRD1, MSH2, MRPS14, PMS1, TRMT10C, C20orf144, HMSD, TRUB1, FXN, DDX20, CIAO2B, POLG2, PPAT, ZNF823, L2HGDH, CRY1, MEF2C, CLK4, AR, ZC3H15, DSTN, NIFK, AUNIP, FLYWCH2, SLC30A5, IMMP1L, TASP1, LARP4, MTMR2, RPS15A, KCTD6, PEX11A, ARL14EP, GABPA, DLST, GAS2, AUTS2, ATF7IP2, CETN3, NDUFAF5, EIF1AX, UGP2, DR1, TATDN1, HDGFL3, FZD3, CYB5B, MICU3, HMGXB4, MRPL39, PDP2, PTPRS, PRNP, SP4, PCMTD2, BOLA3, HSPH1, MPC2, PAIP1, RBM7, TMEM161B, OXNAD1, PTGDR, NDUFC2, ANKRD36, TLCD4-RWDD3, ZNF280B, ACTR6, PAFAH2, FASLG, OARD1, ZNF142, COL24A1, WDR43, MMGT1, CMC4, THOC7, PDGFC, PAIP2, NOM1, COPS5, SLC25A4, MRPS21, KLHL3, RNF139, CENPL, PDGFD, ELOVL6, DNAJA2, ITK, CMC1, SUCO, RAB6C, KLHL9, ZNF614, ATP5PF, DDX4, RSRC2, RSPO4, ALG2, AK6, BICD1, SMIM19, MFF, PITPNM2, OR2T1, SPTLC1, KIR2DL2, EXOSC8, COX20, ZNF433, DNAJB9, ZNF92, GPA33, RNF183, ACOT13, TCP1, SESN1, MDH1, MORN4, RFC5, RPS3A, HNRNPR

Column: DataSheet1.xlsx-Supplementary_Data1-UP
Genes (1205): PRG3, SLC9A8, MPZL2, HSPBAP1, F5, SLC71A1, IL6R, ITPK1, HSD17B11, C9orf153, ATG16L2, ZNF487, ABCA1, ANKRD13D, FBXL20, TLR6, IER2, ZSWIM4, ARHGEF2, LTF, KIF13A, CDC42SE1, KRTAP5-5, PABPC1L, IFITM2, BCORL1, MAPK11, KRAS, ZBED6, GAB2, ALOX5AP, SRGAP2B, NLRC4, NAMPT, DENND3, USP32, AP3D1, ACAD10, NBPF8, HLA-A, MBOAT7, LYN, ADAM20, FRG2C, CYP4F8, LRATD1, CRISP2, PDLIM7, KDM2A, IL15RA, MEFV, CACNA1I, UPP1, OSTM1, SHKBP1, CDKL5, TLR8, INSL6, PPP4C, CALR3, CCR2, KIAA0513, MBP, TET3, TOR4A, EGLN1, PNPLA1, SCG3, SLC49A3, TNFSF13, CEACAM7, RBP2, AP1G1, PGGHG, ACIN1, TNFRSF12A, CDKN2D, PTPN18, GAPVD1, CCNJL, B3GNT8, MYO1F, SPATA1, MILR1, RASGRP4, ADAM8, RNF19B, DNAJC5, NPFF, CEBPE, KMT5A, JUND, TSKU, ACAP2, CD82, WWC3, DNAJB12, MKLN1, ANKRD62, NR6A1, HGF, OR51B6, MPDU1, SLC2A14, NPTN, ELMOD3, TBC1D10B, LGALS9, IFNGR2, ARMH2, THOC5, MBOAT2, JAK3, HYAL3, PLAGL2, STX10, TNNI2, DSE, RAB3D, RRAGD, PRDM8, LRWD1, GSDMD, OR4K15, HGS, GNAI3, TLK2, PRRG4, MORN1, NLRP12, CD93, IL12RB1, PLAUR, SEM1, LILRA4, TASL, LIPH, TNFSF10, BRI3BP, KCNIP3, NPEPPS, TALDO1, FAM177A1, NFIA, SULT2A1, DYTN, SP9, P2RY13, ZNFX1, USP15, KCNQ1, CIC, NFKBIZ, PGP, FKBP1A, VCAN, SIL1, MAP3K11, SCO2, ZBTB7C, PLXNB3, C3orf22, RNF130, TAPBP, TLR2, HLX, ETV6, NT5C2, YIPF4, PKN2, TYMP, PLA2R1, CNN2, RRM2B, RAB24, KCNK7, CST5, TNFRSF8, CEACAM1, ASPH, OSM, ENHO, JDP2, CEACAM4, UVSSA, KLF4, CRACD, CPEB2, TRAPPC5, RGL2, TMEM91, CLTCL1, DOCK5, TRIM7, TET2, LRG1, TBC1D8, TIMP2, WWP2, MARK2, ABCA7, C5AR2, F12, CFP, AP5B1, WIPI2, EPCAM, LILRB2, KCNJ15, CXCL1, FOXA3, BACH1, SCAND1, LITAF, KDM6B, CEACAM3, KIAA0930, COASY, TRIM8, ARID3A, SOCS3, ST6GALNAC3, CKAP4, CEP295NL, VASP, TXNRD1, STEAP4, ADGRF5, SLC15A4, C10orf53, RNF166, HORMAD1, S1PR3, CGAS, PECAM1, SLC11A1, APH1B, CFLAR, HK3, LRRC4, TMEM92, ATP11A, HAUS4, PHC2, MICB, SIRPB2, UMODL1, HERPUD2, VSIR, LOC730098, LILRA2, OSTF1, EXOC3, TANK, SOFU1, MMP25, TIMP1, SPOPL, FRAT1, C8B, SNX11, PPP1R18, DYSF, NBEAL2, NBPF10, SMG5, MICAL2, TLE3, TSHZ3, AKAP10, RASGEF1A, GGT1, OTX1, FBXW12, GPR155, HSPA1L, LMO2, SLC15A3, NFYC, CD300E, CEACAM6, GALK1, AMDHD2, SH2B2, ACSL1, NFAM1, DMXL2, OR4S2, ST3GAL2, CYB5R4, CLEC18B, PCYT1A, MBL2, CTDP1, SUPT20H, DOK1, CHPF2, LCN2, ARRB2, GK, LOXL1, TOP1, PRMT2IP, HEBP2, APBB3, RCN3, PHKA2, IL1RN, GRB2, SLC16A5, ZNF784, CLRN3, CFAP58, CR1, PRTN3, XPO6, CAPG, NOTCH2, PICALM, BCL3, TFAP2D, RILPL2, SEMA4A, NOTCH1, BRWD3, WDR87, SPAG6, EPAS1, OR52H1, SPAG9, PDE6H, SLC7A7, TMPPE, DCAF4L1, USF1, SART1, CAMKK1, CCDC159, TEP1, LMNTD2, CSAD, SIGLEC7, JAML, NBPF12, NEK6, ARPC4, RBP3, ZYX, ZSCAN30, FUT7, MTMR3, SRGAP2, PIANP, CYBC1, ZPBP, EHD4, WFIKKN1, STAT5A, DUSP3, ARAP1, DTX3L, SP110, KCNS3, RNF31, SORL1, CXCL16, MICA, UNC93B1, MAFB, AGER, TNFAIP6, MGAM, HSPB9, CDK19, ACTMAP, SOS2, ULK1, TMEM234, ICAM5, SQOR, STX11, LDHD, RAB5IF, IFNAR1, TP53I3, PLIN4, CBFA2T3, TYROBP, LILRA6, NOS1AP, H2AC6, RHOG, PLPPR2, PNPLA6, SPATA32, IL13RA1, KCNJ2, ARHGAP19, AGO3, B4GALT5, FCGR2B, GAGE1, PILRA, SLC5A9, REPS2, TLR5, IRF9, GNAQ, SLC12A9, LOXHD1, BRCA1, RNF169, CSF2RB, TMEM43, GIGYF1, CMIP, SIRPG, PZP, CDC42EP4, TIAL1, SLC12A6, CSF3R, CCNL1, AGO4, SIRT7, CHRNA1, FLOT1, ANKRD30BL, SPACA1, ADAP2, AMPD2, BST1, POU5F1, GRIN3A, GPR107, MXD3, CDA, BEST1, TNFRSF10C, CYP4F3, SPATA31G1, SPACA6, TLR4, NEDD9, VAMP5, TSEN34, LHX1, H2AC21, DCTN1, TNFRSF10B, ATP6V0E1, MCTP2, AQP9, H2AC19, SHOX2, ZBTB47, NEU1, ATP7A, RNF225, MINDY1, SBNO2, WDFY3, NUB1, TACC3, MBOAT1, SLC8B1, FCGRT, DNAJC3, CCDC71L, RIN1, RELT, C9orf72, ALPK3, ST8SIA3, BCL6, CRISPLD2, CSNK1D, SORT1, MAPK13, CFAP92, C1RL, SCPEP1, LPGAT1, ANKRD22, PLIN3, MEGF9, EGLN2, ADAMTSL4, CRYGD, NDE1, PHYHIP, TMEM253, TNF, SCIMP, SNX20, CD300LF, NFIC, FAM171B, MVP, INAFM1, PYDC1, TMEM88, TNRC18, CYP1B1, ZNF787, ATP6AP1, ZMYND15, CDC42EP2, EXT1, LST1, GNB2, HAPSTR1, LECT2, GRIPAP1, GPR137, ELANE, ALPL, HS1BP3, OR1M1, SIRPA, RCOR2, SLITRK4, TNFRSF1B, NPLOC4, MGRN1, AGFG1, NBPF9, MX2, H3C8, SIGLEC10, MAMSTR, IL10RB, RTN3, CEACAM8, NAIP, MPO, CST3, GGTLC2, SAT1, UBTD1, LILRA5, BEND7, QPCT, FAM53C, PRR14, NCF1, MIEF2, ZBTB22, NOD2, SSH1, LRRK2, CLN3, EMILIN2, MYBPC3, ARHGDIG, RGL3, RNASE2, DHX8, EXOC3L4, ZFAND5, CSNK1A1, C5AR1, VPS18, CCDC88B, DGLUCY, RFWD3, DAPK2, ASPRV1, OSBPL2, VTI1A, ZFAND3, CELF1, SLC43A2, MSRB2, LHFPL2, TMUB2, ACTN1, STK40, PHF21A, CCPG1, CITED4, CYP4F2, HELZ2, MAP3K5, HNF1A, GPBAR1, MXD1, VWDE, TNFSF14, MYADML2, LRRC45, CD14, TKT, FLT3, GPC6, ST6GALNAC2, CCDC125, RALB, F11R, STX4, BAX, ANTXR2, EDEM2, ASAP1, TUT7, BIN3, C10orf105, CIB3, TOR1AIP1, AFF1, AZU1, MSL1, OR52N5, LRFN1, SNX27, MIIP, PFKFB3, CSF2, BATF2, MUC1, PRKAG2, AGPAT2, ACSS2, AOAH, ZNF106, MIDN, CD86, SERPINA1, TLN1, DEFA3, COPE, GBA1, DSG2, MPZL1, D2HGDH, RPGRIP1, LRP10, UMOD, PLXNC1, FMNL1, PIK3CD, TCN1, TECPR2, IFT56, PRRT4, PSENEN, RBPJ, ITGA5, DHX34, SIGLEC16, GAS2L3, GM2A, H1-6, CTSG, PPP1R9B, TENT5A, RXRA, HOOK3, GK3, GAK, SLC44A2, FBP1, CD46, CDS2, DHRSX, CLCN7, SOWAHD, S100A2, FBXL13, SECTM1, NLRP3, RRAGC, CXCR2, PIAS1, PGD, PLIN5, NOX1, PHF23, FFAR3, ITPRIP, NTNG2, AREL1, CUX1, ARHGAP30, GHRL, CEBPA, TNFRSF1A, MTX1, SRGAP1, ELL, TRIM25, SP1, ARK2N, MTG2, MADCAM1, SLC22A4, INS, S100Z, DPYD, BMP10, SLC8A1, TRIB1, FHIP2A, SH3BGRL3, SCARF1, ECHDC3, HOMER3, ABTB1, KCNE1, PTPRJ, CDK3, PRPH, WIPF1, GBP6, REM2, WAS, ZNF516, CHMP2A, WNK1, LILRB4, SLC49A4, ZDHHC18, IFITM3, COL9A2, FES, GTPBP1, RNASET2, GLYR1, PIM3, DHRS13, BAGE, DISC1, NAGK, STX3, VGF, LYST, KRTAP5-7, ATP6V0A1, CC2D2B, RBCK1, OR9Q1, PPP1R12B, TIGD3, PTPRU, RBM10, SMARCD3, SLC16A3, TSPAN16, CAMKK2, SLC13A4, RPS6KA1, FCAR, FZD5, H3-5, LMTK1, KMT2D, ATP6V0B, BICDL2, PPCDC, SBF2, ECE1, DEFA4, MYH7B, SH2D4B, NADK, EBLN2, MSRB1, VEGFA, MIER2, GSN, RUBCN, SLC71A2, NUDT16, SLC30A2, ZDHHC3, ZNF710, SRMS, DRAM1, SLC19A1, OLFM4, CLEC5A, SERINC2, STON2, ALDH3B2, CEBPB, SLC2A3, ICAM1, HIPK3, ARID4A, ANKRD2, ADGRE3, TTYH3, CXCR1, DUSP18, VIPAS39, PLAGL1, PXN, ZNF687, IL1R1, EDEM1, RTF2, RDH8, HPN, APAF1, NSFL1C, TMEM54, SIGLEC5, GCA, CREBRF, MTF1, GLIPR2, DGCR2, ADGRE2, LMTK2, ORAI3, CDC73, HSPA6, ALPK1, TRIM43, NHSL1, OS9, SIGLEC9, CMTM6, TMEM154, NIT1, IP6K1, SF3B4, NPEPL1, BRMS1, TRANK1, MTMR6, STAB1, CLEC3A, N4BP1, AGTRAP, CTSA, DPEP3, SLC22A15, CPQ, TMEM235, MPZL3, HCK, KLK6, ERVFRD-1, RIN3, UBR2, IRAK3, SLC26A8, FHL1, GPER1, APOBR, EPS15L1, H2AB1, NDST1, NABP1, VENTX, CLEC4G, EPOR, YPEL3, MNMIP1, ARSA, NRM, DGAT2, FRY, DNAJC13, PYCARD, MAMDC4, ERV3-1, RAD9A, CPT2, LIPN, TRIM9, IL33, SEMA4B, SSH2, NT5DC4, C1R, ARL11, CHD1, CTSD, SERPINB8, KLF7, MYO5A, GMIP, SMOC2, MICALL2, PRAM1, PSTPIP2, PLXDC2, CDK14, NEU2, CSF2RA, NICOL1, MAML3, OTUD5, FAR1, DDAH2, PLEKHO1, TRIP6, SLC27A3, FNIP1, ANO10, NACC2, MYO9B, LPAR2, FGD2, C19orf38, PACSIN2, KCNRG, MYD88, RAPGEF2, H4C16, ZBTB37, CARS2, SHISA5, ARHGAP27, FGR, FANCD2, BRAF, SH3BP2, GBP2, FXYD6, FCGR2C, MIER1, MMP9, CLEC1A, CCR1, GLA, TOM1, NLRC5, CPTP, POTEA, TNFSF13B, SERTAD3, HMGCS2, TCF7L2, H2AC7, WIPF2, TBC1D2, UNC13D, TSSK4, MICAL1, TEKT2, PSEN1, C4orf33, RAB4B, TMOD3, STAT1, TBL1X, UNKL, PLEKHM1, CRTAC1, CSRP2, DPY19L3, TRIM14, FLAD1, CBS, GLUL, CASP10, LILRB3, CACUL1, PISD, OR10W1, PPP4R1, SIRPD, ZNF214, SLC16A6, VPS41, SETD1B, ZBTB7B, RETN, FCGR2A, STAT3, GNA11, TSC22D4, FNDC3B, IQCN, MBD6, ZSWIM6, BPI, COTL1, ENTPD1, TIPE2, FPR2, CTSS, ABCG1, OR52K2, AKR1D1, CD70, TMEM200C, ADM, RHOB, LIMK2, RTN2, SYNPO2L, WWTR1, FCN1, TEC, CYP27A1, DNASE1L1, PARVG, ARHGAP24, NBPF14, OR10A2, ALOX5, PPFIA1, IRAG1, IMPDH1, TAS2R60, SLC39A1, GGTLC1, ATP2B1, CFAP69, CCN5, AKIRIN2, YIPF1, DNTTIP1, CBL, ADH1C, KRT18, ARPC4-TTLL3, ARL8A, PLEKHO2, CAVIN1, SMG7, GCM1, CANT1, LPP, QTGAL, NPY4R, TLE4, TMEM127, NLRP10, CNPY3, PIK3CG, C6orf47, CRHBP, TMEM140, EHBP1L1, ZC3H3, FITM1, IL17RA, MANSC1, PDXK, FCGR1A, DECR1, ACAN, RAPGEFL1, LAMP2, PPP1R14B, LASP1, TMEM170B, SIPA1L1, PCK1, ADAP1, RAB32, STXBP2, HCAR3, MSI1, MCTP1, FCGR3A, MCU, PFKFB4, IPMK, SNX18, ASGR2, CRLF3, CDC42EP3, ZBTB17, ICAM3, VDR, ATG2A, MXRA8, BCLAF3, MEDAG, STX6, ASPSCR1, BRINP1, H2AB3, H3C3, CYTH4, LRRC25, APOBEC3B, KCNE3, PTTG1IP, SPECC1, TNFAIP2, GABARAP, RC3H1, ITGAX, LARP4B, CA4, ARHGAP9, TNIP1, LPCAT2, MDH1B, SLC37A2, IGF2R, CACNA1E, GLT1D1, ADGRG3, C1QTNF12, SLC46A3, IRF1, VPS37C, H3C13, WNT6, CIMAP1B, OMD, CNTN6, ARAP3, EVI5, ACOT9, ANPEP, SELP, AIM2, RNF24, SLC5A10, PIGBOS1, DNM2, SULF2, RRP12, TBC1D1, NUCB1, ANKRD13A, SBK3, FAM209A, LRRC42, LSM14B, PSRC1, WDR97, RPS6KA5, GRB10, GPR84, CARD8, TMEM120A, FRAT2, DSC2, MME, RNF135, SLC25A44, OR51T1, NEXMIF, DENND5A, PTTG2, VAT1, CEP85, FAM234A, NCF4, SUCNR1, SLCO1B1, LILRA1, FAM111A, DMC1, PRKCD, ALAS1, DTX2, LTBR, PLCB2, NINJ1, CFI, H3C1, CHRNA10, P2RX1, TMEM121B, SLC45A4, FFAR2, MEF2B, ZBED1, PGLYRP1, KIAA0040, KAT6A, HES1, DNAAF8, ANXA11, CHST15, FGD4, AFDN, MKNK2, FOSL2, KDM4B, SPI1, PELI2, HSPA1A, QSOX1, SYK, EVI2B, TOR1AIP2, FAM193B, UBN1, CARD6, NFKB2, AVIL, CAMP, TSPAN17, FPR1, CLEC4F, GREB1L, NKAIN3, IL31RA, MARVELD1, SLC6A6, OR3A2, LEPROT, WNT2B

Column: DataSheet1.xlsx-Supplementary_Data2-HARG
Genes (541): CDKN1B, PDIK1L, NADK, HDAC2, HDAC4, TBX2, PIK3C2A, SOX2, AKT1, RAF1, PRKCH, BDNF, TXNIP, PTTG1, SLC13A1, TGFB1, PTEN, IL1A, HTT, TOP3B, ATF7IP, MT1E, FOXO3, ERBB2, HOXB7, GCLC, TAF1, ENDOG, PATZ1, TOP2B, HBP1, EEF2, ITPK1, SLC13A3, PML, XRCC6, EPS8, FOXM1, NFKBIA, MAD2L1, LMNB1, MAPK14, DUSP3, CNR1, MAGOH, MCRS1, RET, YPEL3, NEK6, XRCC5, SQSTM1, WNT2, ING1, ZMAT3, PSMB5, CXCL1, ZFP36, PARP1, ALOX15B, AGPAT2, NOG, PBRM1, GSR, FGF21, BAX, HELLS, MAP2K3, EGFR, G6PD, SIRT6, DUSP16, PPM1B, UBTD1, SOD1, NCOR2, POT1, MMP9, CBX8, SMURF2, IGFBP2, HDAC1, CTNNAL1, NANOG, TOP1, FBXO31, TPR, MAPK8, SIRT7, CDKN2AIP, SREBF1, BUB3, CENPA, SYK, ERCC4, ITPKB, IGF1, NDRG1, STK40, CXCL8, CREB1, IL7, MAPKAPK5, IGF2, TERF2, MIF, FEN1, YAP1, GHR, TP53, SIRT3, ETS1, JAK2, TFAP4, RPS6KA6, PKM, IL7R, PPP1CA, IKBKB, ABL1, HSPB2, APOE, NFKB2, YWHAZ, MAPK3, RICTOR, RSL1D1, EMD, STK32C, BUB1B, POU5F1, BMI1, PDPK1, KCNA3, COQ7, SPIN1, HESX1, PIM1, UCP1, HEPACAM, GAPDH, GSTP1, RNASEL, SDHC, GH1, GCLM, SORBS2, NCOR1, PROP1, RAD52, HSPD1, GHRH, BRAF, AKR1B1, AXL, PON1, TERF1, AGT, HIVEP1, ATR, PEX19, CAV1, CDK1, CDKN1A, MDM2, TLR3, CHEK1, DLX2, SENP2, MVK, ATF2, SRSF1, SSTR3, MTOR, CSNK2A1, AIFM1, PIK3R5, PDGFB, APOC3, MAP2K2, SOX5, NR2E1, FGF23, MAP3K6, CDK4, EGF, ERCC1, MT-CO1, GSS, PCNA, LIMA1, TNFSF15, WWP1, MAGOHB, PROX1, RBX1, SMG1, EIF5A2, PTGS2, IL6, HSPA8, SOCS1, CDK7, SNAI1, SOCS2, ACLY, BAK1, FOS, SENP1, CETP, TBP, CEBPB, VCP, SUPT5H, KCNJ12, LATS1, DPY30, DDIT3, PRKCA, SPOP, ADCY5, TACC3, ITGB4, FLT1, MAP2K1, MARCHF1, SUMO1, HSP90AA1, CIP2A, NUAK1, HRAS, LRP2, BLM, EWSR1, SRC, APEX1, A2M, PCK1, MAP2K6, ESR1, MXD4, CDK18, MXD1, MAST1, PRDX1, PDGFRA, RB1, LEO1, TOP2A, TRIM28, GPX1, ELN, E2F1, MYC, NEK1, PTPN11, MOB3A, GTF2H2, TERT, UBB, SIN3B, PPARA, SLC16A7, TFDP1, ADCK5, MAP3K7, EPOR, IL2RG, CCN1, SMARCA4, BLVRA, STK11, CCND1, ERCC3, CCNA2, GRN, CSNK1A1, MECP2, ARHGAP1, AGTR1, HSPA9, PDCD10, HOXC4, PLCG2, PRKCD, LMNA, P3H1, HIC1, POLB, PTK2B, PIK3R1, CLU, BCL2, MAGEA2, TCF3, MLH1, EGR1, NGFR, MDH1, VEGFA, SIRT1, GHRHR, GSK3A, SPRTN, AAK1, UCP2, IGFBP5, NRG1, PYCR1, MYLK, IRS2, FGFR1, SST, GPX4, APTX, HK3, WRN, STAT3, MAPT, TNFSF13, SERPINE1, GRB2, USP1, PCGF2, POLG, ASF1A, CDK2AP1, DDB2, TGFB1I1, ID1, CDC42, BLK, TRPM8, CTF1, SMARCB1, TP53BP1, RUNX1, SGK1, RECQL4, HSPA5, LEPR, PEX5, IRF7, ERCC8, PNPT1, EEF1A1, PAPPA, SOD2, DHX9, CLOCK, NR3C1, ERRFI1, BRCA1, SHC1, NOTCH3, PPARG, GDF11, BMAL1, PLAU, H2AX, BRD7, KDM4A, DHCR24, SUN1, UBE2I, BSCL2, ASPH, KL, PMCH, DGAT1, IFNG, TPP2, CSNK1E, PRMT6, TXN, EFEMP1, MAPK12, KDM5B, NFKB1, CISD2, SNCG, TFAP2A, FOXO4, SIK1, ATM, PIAS4, CEBPA, PIK3CA, TRPV1, XPA, INS, ING2, HTRA2, GNG11, NBN, IRS1, TP73, POU1F1, MAP3K5, RAD21, TNF, IGFBP3, GSK3B, CHEK2, CTNNB1, FAS, DLL3, PIK3CB, DEK, BTG3, DGCR8, AR, MED1, FXR1, MATK, PPARGC1A, SP1, NFE2L2, ERCC2, PCMT1, BRCA2, TRAP1, PLA2R1, EPHA3, DBN1, GKN1, ETS2, LEP, PAK4, BHLHE40, VENTX, IGFBP6, AURKA, UCP3, PSMD14, MAX, SIX1, TP63, MORC3, POLA1, GATA4, HIF1A, ITSN2, OTX2, MAPK9, CACNA1A, CKB, PMVK, JUND, PDGFRB, RAE1, HSPA1A, RBP2, RAD51, ERCC5, PPM1D, ID4, CCN2, HSPA1B, PIN1, SFN, CREBBP, MSRA, PRPF19, WT1, HSF1, GRK6, ERCC6, EZH2, HDAC3, SELENOH, HMGB2, PTPN1, NEK4, MXI1, NGF, HJURP, PSEN1, IGFBP1, LGALS3, PDZD2, RPA1, INSR, IGF1R, CAVIN1, SIN3A, CDK6, RUVBL2, S100B, STAT5A, GSTA4, IRF3, STAT5B, C1QA, ZNF148, MAP4K1, KSR2, BCL6, LIMK1, FOXO1, JUN, BAG3, PRKDC, IRF5, SENP7, FASTK, TMSB4X, ZMPSTE24, CDKN1C, PEBP1, CDKN2B, MAP2K7, EEF1E1, IFNB1, POLD1, WNT16, CDKN2A, NTN4, GLB1, PTK2, TYK2, CAT, CBX7, APP, UCHL1, ARPC1B, RELA, MCL1, ATP5PO, CPEB1, XAF1, IL2, NINJ1, HMGB1, EP300, EHF, NFE2L1, ABI3, RGN, NOX4, NUDT1, STUB1
